Source: Rummagene, which extracts columns of genes from supplementary tables. Genes are given as human symbols even where the study used another organism, and not in the table's order.

Genes (6): GAPDH, MKX, RUNX2, SCX, SOX9, TNC
Column: mmc1.docx-0-Gene_Name
Caption: Multimedia component 1

Paper: PMC10206173
